Paper: PMC8560595
Gene lists read by software from the paper's tables and supplementary files (Rummagene). Names were converted to human gene symbols, whatever the organism studied; row order is not kept.

Column: CPR-54-e13125-s010.csv--Table_S3_The_top30_marker_genes_of_each_cluster_in_decidua_tissue; CPR-54-e13125-s010.csv--Unnamed_7
Caption: and Projection (Figure 1B) and were annotated based on marker genes (Figure 1C, Table **S3**)  Table S3  Click here for additional data file
Genes (481): A2M ABCC3 ABI3BP ACKR1 ACTA2 ACTG2 ACY3 ADAM12 ADAMTS2 ADAMTS5 ADAMTS9 ADAP2 ADGRL4 ADIRF ADRA2C AGR2 AIF1 AKAP12 ALDH1A1 ANGPT2 APOA1 APOC1 APOD AQP1 ARHGAP29 ARID3A ARID5B ARL4A ASPM ATP13A3 ATP2B4 B3GNT7 BASP1 BIRC3 BTBD3 C11orf96 C1QA C1QB C1QC C1QTNF6 C1R C1orf162 C2CD4B C3 CAMK2N1 CAV1 CAVIN2 CCDC71L CCL21 CCL3 CCL4L2 CCL5 CCN1 CCN2 CD14 CD163 CD24 CD248 CD27 CD34 CD3D CD3G CD69 CD74 CD79A CD79B CD82 CD8A CD8B CD9 CD93 CDH5 CDK1 CDKN2A CENPE CENPF CFD CHI3L2 CHST2 CHSY1 CLDN10 CLDN3 CLDN4 CLDN5 CLEC14A CLIC3 CLNK CLSPN CLU CNN1 COL18A1 COL1A1 COL1A2 COL27A1 COL3A1 COL4A1 COL4A2 COL5A1 COL6A3 CORO6 COXFA4L2 CP CPVL CPXM1 CRIP2 CRISPLD2 CSF1 CSF1R CSH1 CSRP1 CSRP2 CTHRC1 CTSK CTSS CTSW CXCL14 CXCR4 CXCR6 CYBB DAB2 DCN DEFB1 DEPP1 DEPTOR DIO2 DIPK2B DKK1 ECSCR EDN1 EDNRB EFEMP1 EGFL7 ELF3 ENG ENPP2 ENTPD1 EPCAM EPS8 EPYC ESAM F13A1 F2R F3 FABP5 FAM167B FAM43A FBLN1 FBLN2 FBLN5 FBN1 FCGR1A FCGR2A FCGR3A FCN1 FERMT2 FGFBP2 FGG FGL2 FILIP1 FILIP1L FLNB FLT1 FLT4 FN1 FOLR2 FOXO1 FSTL3 FTL G0S2 GABRP GADD45A GADD45G GAS1 GATA3 GIMAP7 GNG11 GNLY GPX3 GRAMD1C GREB1 GUCY1A2 GZMA GZMB GZMH GZMK H2AZ1 H4C3 HAND2 HBA1 HBA2 HBB HEG1 HELLS HLA-DMA HLA-DMB HLA-DPA1 HLA-DPB1 HLA-DQA1 HLA-DQB1 HLA-DRA HLA-DRB1 HLA-G HMGB2 HMOX1 HOPX HOXD9 HPGD HSPG2 HTRA1 HTRA4 HYAL2 ID1 ID3 IER3 IFI27 IFNG IGF1 IGFBP1 IGFBP2 IGFBP3 IGFBP4 IGFBP5 IGFBP6 IGSF6 IL32 IL33 IL7R ING1 INHBA IRF8 IRS2 ISG20 ISM2 ITGA1 ITGA5 ITGA6 ITGB8 ITM2A ITM2C JCHAIN KCNK6 KIF12 KIF20B KIR2DL1 KIR2DL3 KIR2DL4 KLRB1 KLRC1 KLRC2 KRT18 KRT19 KRT7 KRT8 KRT81 KRT86 LAIR2 LAMB3 LBH LCK LDB2 LEFTY2 LEPR LGALS3 LGMN LHFPL6 LMCD1 LONRF2 LPAR6 LST1 LTB LTBP4 LUM LYZ MAFB MAOB MARCKSL1 MDK MEF2C MFAP5 MGP MKI67 MMP10 MMP11 MMP12 MMP14 MMP15 MMP2 MMRN1 MNDA MRC1 MS4A1 MS4A4A MS4A6A MS4A7 MT1G MT2A MTUS1 MUC16 MYH11 MYL9 MYLK MZB1 NABP1 NCOR2 NKG7 NOTCH3 NOTUM NPDC1 NPW NRP2 NUAK1 NUPR1 NUSAP1 OSR2 PAEP PALMD PAM PAPPA PAPPA2 PARM1 PAX8 PCDH17 PCLAF PCNA PCOLCE PDGFA PDPN PECAM1 PERP PHLDA1 PI15 PLA2G2A PLA2G7 PLAC8 PLAGL1 PLAT PLCB4 PLEKHH2 PLPP1 PODXL POLR1F PPP1R14A PRDM1 PRF1 PRG2 PRL PRLR PROK1 PROX1 PRXL2A PTGDS PTPRF PTTG1 QSOX1 RAB11FIP1 RALGAPA2 RAMP1 RAMP2 RARRES1 RARRES2 RASD1 RASSF4 RBBP6 RBP1 REN RGS5 RHEX RHOJ RIMKLB RIN2 RNASE1 ROBO4 RORB S100A10 S100A16 S100A8 S100A9 SAT1 SCARA5 SCGB2A1 SELENOM SELL SEMA5A SERPINA1 SERPINE1 SERPINE2 SERPINF1 SGIP1 SIT1 SLC12A8 SLC25A37 SLC5A3 SLCO2B1 SLPI SMAD1 SMC4 SOX18 SOX4 SPARC SPI1 SPIB SPINK2 SPINT2 SPP1 STAB1 STMN1 SYNE2 SYNPO2 TACSTD2 TAGLN TBX3 TC2N TCEAL4 TCF4 TCIM TCL1A TESC TFF3 TFPI TGM2 THBS1 THSD7A TIE1 TIGIT TIMP1 TIMP2 TIMP3 TM4SF1 TM4SF18 TMEM132C TMEM37 TMEM45A TMEM98 TNFRSF13C TNFRSF21 TNFRSF4 TNFSF10 TNFSF13B TOP2A TP53I3 TPM1 TPM2 TPSAB1 TPSB2 TPST1 TPX2 TREM1 TRMT44 TSC22D1 TSKU TSPAN9 TUBA1A TUBA1B TUBA4A TUSC3 TWIST1 TWIST2 TXN TYMS UACA UBE2C UBE2S UGDH ULK4 VASN VCAN VKORC1 VPREB3 VSIG4 VTN VWA1 VWF WDR86 WFDC2 WNT4 WNT5A WNT5B WT1 XCL1 XCL2 ZNF683
